Paper: PMC10774266
Gene lists read by software from the paper's tables and supplementary files (Rummagene). Names were converted to human gene symbols, whatever the organism studied; row order is not kept.

Column: 41467_2023_44544_MOESM4_ESM.xlsx-Sheet1-Unnamed_2
Caption: replication stress, activating DNA damage response pathways4. We found an elevated γ-H2AX level in PSIP**1**  Supplementary Data 1
Genes (186): FAM120B, APOBEC3G, TOP3B, BLM, RNASEH2C, HNRNPD, SMN1, CDC73, SAFB2, PIF1, DDX21, MAT2A, HNRNPU, DDX47, UBE2B, ADAR, POLR3A, FANCG, SF3A3, WDR33, TERF2, SRSF1, XRN2, EXOG, BRCA2, PNPT1, LMNA, THOC1, FANCD2, PRMT5, RNPS1, DDX18, SF3B3, NUCLEOLIN, DDX1, MDM2, FANCA, ADARB1, CHEK2, RNASEH2B, EWSR1, FANCI, SMARCAL1, INO80, CHEK1, TARDBP, NFAT5, TRAIP, RPA2, RNF2, EXOSC3, ERCC6, RPA1, PRKDC, RAD52, RPA3, OGG1, BRD4, U2AF1, RNF168, DDB2, EXOSC10, ATRX, DDX17, HELLS, SUPT5H, SEM1, RNASEH2A, XPO1, DDX39B, PHF2, AURKA, CGAS, SFPQ, SSBP1, RNGTT, NPM1, SETX, POLDIP3, TP53, ATXN2, SRPK2, FMR1, RECQL5, SNRPA1, TREX1, TOP1, DDX23, PRIMPOL, FANCL, SSRP1, WRN, ZBTB24, DNMT3B, ENDOG, MRE11, AGO2, TCOF1, RAD9A, DHX33, AQR, FEN1, ERCC6L2, ERCC5, POT1, POLR3G, TRDMT1, XRCC5, KAT8, USP42, SP1, ZNF346, SLU7, CENPA, KDM6B, DDX41, FUS, DDX43, MDM4, SAMHD1, BRCA1, RBM14, CDCA7, ZNF207, MYCN, BUB3, ALKBH3, TDRD3, APEX1, RECQL4, ALKBH2, RAD1, SIN3A, SUPV3L1, TERF1, NONO, PAF1, METTL8, AICDA, RPRD1B, YTHDC1, SUPT16H, ZPR1, STAG1, ATR, ATAD5, DROSHA, RECQL, TCEA1, METTL3, GLE1, PRMT1, MDC1, DDX11, SUPT6H, DHX9, SF3B1, DDX19B, RBM8A, GRSF1, FANCM, RTEL1, CARM1, GADD45A, WAS, PCNA, PARP1, YTHDF2, RAD51, NLRP3, SAP130, PHF6, PPP1R10, MTREX, STAG2, NSD2, SRSF2, BRD2, ERCC4, PHF5A, DDX5, PMS1, AIRIM, SIRT7, RNASEH1, ATM
